Paper: PMC12757269
Source: Rummagene, which extracts columns of genes from supplementary tables. Genes are given as human symbols even where the study used another organism, and not in the table's order.

Column: Table1.docx-0-Variable
Genes (192): ABL1, AKT3, ALK, ALOX12B, APC, ARID1A, ARID1B, ARID2, ASXL1, ATM, ATR, AXIN1, AXL, BAP1, BARD1, BLM, BRAF, BRCA1, BRCA2, BRD4, BRIP1, CARD11, CASP8, CBL, CCND1, CCND2, CCNE1, CD274, CDC73, CDH1, CDK8, CDKN2A, CHEK2, CIC, CREBBP, CSF1R, CTCF, CTNNB1, CUL3, DDR2, DICER1, DIS3, DNMT3A, DOT1L, EGFR, EP300, EPHA3, EPHA5, EPHA7, EPHB1, ERBB2, ERBB3, ERBB4, ERCC2, ERCC4, ERG, ESR1, EZH2, FANCC, FAT1, FBXW7, FGF19, FGF3, FGFR1, FGFR2, FGFR3, FGFR4, FH, FLT1, FLT3, FLT4, FOXL2, FOXP1, FUBP1, GATA2, GATA3, GLI1, GRIN2A, GSK3B, HGF, HNF1A, HOXB13, IGF1R, IGF2, IKZF1, IL7R, INHBA, INPP4B, IRF4, IRS2, JAK1, JAK2, JAK3, KDM5A, KDM5C, KDM6A, KDR, KEAP1, KIT, KRAS, MAP2K2, MAP3K1, MAP3K13, MCL1, MDM4, MEF2B, MET, MITF, MPL, MSH2, MSH6, MST1R, MTOR, MYC, MYCN, NBN, NCOR1, NF1, NF2, NFE2L2, NOTCH1, NOTCH2, NOTCH3, NRAS, NSD1, NTRK1, NTRK2, NTRK3, NUP93, PALB2, PARP1, PAX5, PBRM1, PDGFRA, PDGFRB, PIK3C2G, PIK3C3, PIK3CA, PIK3CB, PIK3CG, PIK3R1, PLCG2, PMS2, POLD1, POLE, PRDM1, PREX2, PTCH1, PTEN, PTPN11, PTPRD, RAD50, RAD51C, RAD54L, RAF1, RARA, RB1, RBM10, RET, RICTOR, RNF43, ROS1, RPTOR, RUNX1, SETD2, SF3B1, SMAD3, SMAD4, SMARCA4, SMO, SOX9, SPEN, SPOP, SRC, STAG2, STAT3, STK11, SYK, TBX3, TEK, TET2, TGFBR2, TNFAIP3, TOP1, TP53, TP53BP1, TSC1, TSC2, TSHR, U2AF1, WT1, XPO1
